Paper: PMC9800604 (part 1 of 9)
Gene lists read by software from the paper's tables and supplementary files (Rummagene). Names were converted to human gene symbols, whatever the organism studied; row order is not kept.

Column: Table_2.xlsx-DEGs_CD8__CD73__Treg-CD8_CD73_regulatory_T_cells
Caption: genes in each CD8+ T cell population and corresponding gene sets is provided in **Table S4**  Results of differential gene expression analysis and gene set enrichment analysis on genes differentially expressed in CD8+ T cell populations between mild and severe COVID-19  Click here for additional data file
Genes (2123): A1BG, AAK1, AASDHPPT, AATF, ABCF1, ABHD14A, ABHD14B, ABI1, ABI3, ABLIM1, ABRACL, ACAA2, ACADVL, ACAP1, ACAP2, ACIN1, ACO2, ACP1, ACTB, ACTG1, ACTN4, ACTR2, ACTR3, ADAM8, ADAR, ADD3, ADGRE5, ADH5, ADIPOR1, ADK, ADRM1, ADSL, ADSS2, AHNAK, AHSA1, AIF1, AIMP1, AIP, AKAP13, AKAP9, AKIRIN1, AKIRIN2, AKNA, AKR1A1, AKR1B1, AKTIP, ALDH9A1, ALDOA, ALKBH5, ALKBH7, ALOX5AP, AMZ2, ANAPC11, ANAPC13, ANAPC16, ANAPC5, ANKHD1, ANKRD12, ANKRD44, ANKRD49, ANP32A, ANP32B, ANP32E, ANTKMT, ANXA1, ANXA11, ANXA2, ANXA2R, ANXA5, ANXA6, ANXA7, AP1G2, AP1M1, AP1S2, AP2M1, AP2S1, AP3S1, APBB1IP, APEX1, APH1A, API5, APMAP, APOBEC3C, APRT, AQP3, ARAP2, ARF1, ARF3, ARF4, ARF5, ARF6, ARFGAP2, ARFRP1, ARGLU1, ARHGAP15, ARHGAP25, ARHGAP30, ARHGAP4, ARHGAP45, ARHGAP9, ARHGDIA, ARHGDIB, ARHGEF1, ARHGEF3, ARID4B, ARIH2, ARL2, ARL2BP, ARL4C, ARL5A, ARL6IP1, ARL6IP4, ARL6IP5, ARLN, ARPC1A, ARPC1B, ARPC2, ARPC3, ARPC4, ARPC5, ARPC5L, ARRB2, ARRDC1, ARSA, ASF1A, ASH1L, ATF6B, ATF7IP, ATG3, ATIC, ATM, ATP1A1, ATP2B1, ATP5F1A, ATP5F1B, ATP5F1C, ATP5F1D, ATP5F1E, ATP5IF1, ATP5MC1, ATP5MC2, ATP5MC3, ATP5ME, ATP5MF, ATP5MG, ATP5MJ, ATP5MK, ATP5PB, ATP5PD, ATP5PF, ATP5PO, ATP6AP1, ATP6AP2, ATP6V0B, ATP6V0C, ATP6V0D1, ATP6V0E1, ATP6V0E2, ATP6V1F, ATP6V1G1, ATRAID, ATRX, ATXN10, ATXN7L3B, AUP1, AURKAIP1, B2M, B3GNT2, BABAM1, BACC1, BAG1, BAG6, BANF1, BAX, BAZ1A, BAZ1B, BAZ2A, BBLN, BBX, BCAP31, BCL11B, BCL2, BCL7B, BCLAF1, BDP1, BIN1, BIN2, BIRC3, BIRC6, BLOC1S1, BLOC1S2, BLOC1S4, BNIP2, BOLA3, BRD2, BRK1, BRMS1, BRWD1, BSG, BST2, BTF3, BTG1, BTG2, BTN3A2, BUB3, BZW1, C11orf58, C12orf57, C12orf75, C16orf54, C18orf32, C19orf53, C1QBP, C9orf78, CA5B, CABIN1, CACYBP, CALCOCO2, CALHM2, CALM1, CALM2, CALM3, CALR, CAMK2G, CAMK4, CAMLG, CANX, CAP1, CAPG, CAPN1, CAPN2, CAPRIN1, CAPZA1, CAPZA2, CAPZB, CARD16, CASP1, CASP4, CASP8, CAST, CAT, CBLL1, CBX3, CCDC107, CCDC12, CCDC124, CCDC25, CCDC69, CCDC85B, CCL5, CCM2, CCND2, CCND3, CCNDBP1, CCNG1, CCNH, CCNI, CCNK, CCNL1, CCR7, CCR9, CCS, CCSER2, CCT2, CCT3, CCT4, CCT5, CCT6A, CCT7, CCT8, CD164, CD2, CD247, CD27, CD2BP2, CD37, CD3D, CD3E, CD3G, CD44, CD46, CD47, CD48, CD5, CD52, CD53, CD55, CD6, CD63, CD69, CD7, CD74, CD8A, CD8B, CD96, CD99, CDC123, CDC25B, CDC26, CDC37, CDC40, CDC42, CDC42EP3, CDC42SE1, CDC42SE2, CDIPT, CDK11A, CDK2AP2, CDK5RAP3, CDKN1B, CDKN2AIP, CDKN2D, CEACAM21, CEBPZ, CELF2, CENPC, CEP57, CFAP298, CFAP97, CFL1, CFLAR, CHCHD10, CHCHD2, CHCHD7, CHD1, CHD2, CHD3, CHD9, CHMP2A, CHMP3, CHMP4A, CHMP5, CHURC1, CIAO2A, CIAO2B, CIB1, CIRBP, CISH, CITED2, CKLF, CLDND1, CLEC2B, CLEC2D, CLIC1, CLIC3, CLINT1, CLK1, CLN3, CLNS1A, CLPP, CLTA, CLTB, CMPK1, CMTM3, CMTM6, CMTM7, CNBP, CNDP2, CNIH1, CNN2, CNOT2, CNOT7, CNOT8, CNPPD1, CNPY2, CNPY3, COA3, COMMD6, COMMD7, COPB2, COPE, COPS5, COPS6, COPS9, COPZ1, CORO1A, CORO1B, CORO7, COTL1, COX14, COX16, COX17, COX20, COX4I1, COX5A, COX5B, COX6A1, COX6B1, COX6C, COX7A2, COX7A2L, COX7B, COX7C, COX8A, COXFA4, CPNE1, CPNE3, CPSF7, CRBN, CRIP1, CRLF3, CRTAP, CS, CSDE1, CSK, CSNK1A1, CSNK2B, CSRP1, CST7, CSTB, CTR9, CTSA, CTSC, CTSD, CTSS, CTSW, CUL4A, CUTA, CWC15, CXCR3, CXCR4, CYB561D2, CYB5R3, CYBA, CYBC1, CYCS, CYFIP2, CYLD, CYRIB, CYTH1, CYTH4, CYTIP, CZIB, DAD1, DAP3, DARS1, DAXX, DAZAP2, DBI, DBNL, DCAF7, DCK, DCTN2, DCTN3, DCXR, DDB1, DDIT4, DDOST, DDRGK1, DDT, DDX17, DDX18, DDX21, DDX24, DDX39A, DDX39B, DDX3X, DDX3Y, DDX46, DDX5, DDX6, DECR1, DEF6, DEGS1, DEK, DENND1C, DENND2D, DENR, DERL1, DGCR6L, DGKA, DGUOK, DHPS, DHRS7, DHX36, DIAPH1, DMAC1, DNAJA1, DNAJA2, DNAJB1, DNAJB14, DNAJB6, DNAJC1, DNAJC15, DNAJC19, DNAJC4, DNAJC7, DNAJC8, DNMT1, DNTTIP2, DOCK10, DOCK8, DOK2, DPM3, DPP7, DPYD, DR1, DRAP1, DSTN, DUSP1, DUSP2, DUT, DYNC1H1, DYNLL1, DYNLT3, EAPP, ECH1, ECHS1, EDF1, EEF1A1, EEF1B2, EEF1D, EEF1G, EEF2, EEIG1, EFCAB14, EFR3A, EGLN2, EHD1, EID1, EIF1, EIF1AX, EIF1B, EIF2A, EIF2S2, EIF2S3, EIF3A, EIF3D, EIF3E, EIF3F, EIF3G, EIF3H, EIF3I, EIF3K, EIF3L, EIF3M, EIF4A1, EIF4A2, EIF4B, EIF4E, EIF4EBP2, EIF4G2, EIF4H, EIF5, EIF5A, EIF5B, EIF6, ELF1, ELF2, ELOB, ELOC, ELOVL1, ELOVL5, EMB, EMC10, EMC4, EMC6, EMD, EML4, EMP3, ENO1, ENSA, ENY2, EPB41, EPC1, EPRS1, ERAP2, ERCC5, ERGIC2, ERGIC3, ERH, ERICH1, ERLEC1, ERP29, ERVK3-1, ESD, ESYT1, ETFB, ETS1, EVI2A, EVI2B, EVL, EWSR1, EZR, FAAP20, FAM107B, FAM133B, FAM162A, FAM174C, FAM204A, FAM32A, FAM50A, FAU, FBL, FBXL5, FBXO7, FBXW5, FCMR, FDFT1, FDX1, FERMT3, FGD3, FGFR1OP2, FIBP, FIP1L1, FIS1, FKBP11, FKBP1A, FKBP5, FKBP8, FLI1, FLNA, FLOT1, FLOT2, FLT3LG, FNBP1, FNBP4, FNTA, FOS, FOXN2, FOXP1, FRG1, FRYL, FTH1, FTL, FUNDC2, FUS, FXR1, FXYD5, FYB1, FYN, FYRD1, FYTTD1, G3BP1, G3BP2, GABARAP, GABARAPL2, GADD45B, GADD45GIP1, GAPDH, GATA3, GBP1, GBP2, GBP5, GCC2, GCHFR, GCLM, GDI1, GDI2, GGNBP2, GHITM, GID8, GIMAP1, GIMAP2, GIMAP4, GIMAP5, GIMAP6, GIMAP7, GLG1, GLIPR1, GLIPR2, GLO1, GLOD4, GLRX, GLUD1, GMFG, GNAI2, GNAI3, GNAS, GNB2, GNG2, GNG5, GNPTG, GOLGA4, GOLGA7, GOLPH3, GON4L, GOPC, GORASP2, GPATCH8, GPBP1, GPI, GPR171, GPR174, GPR65, GPS2, GPSM3, GPX4, GRAP2, GRB2, GRHPR, GRK6, GRPEL1, GRSF1, GSDMD, GSK3B, GSTK1, GSTO1, GSTP1, GTF2A2, GTF2B, GTF2F1, GTF3A, GTF3C6, GUK1, GYPC, GZMA, GZMK, GZMM, H1-10, H1-3, H1-4, H2AZ1, H2AZ2, H3-3A, H3-3B, H4C3, HACD4, HADHA, HAGHL, HAX1, HCFC1R1, HCLS1, HCST, HDAC1, HDAC2, HELB, HERPUD1, HERPUD2, HIGD2A, HINT1, HINT2, HLA-A, HLA-B, HLA-C, HLA-DPA1, HLA-DPB1, HLA-E, HLA-F, HM13, HMGA1, HMGB1, HMGB2, HMGN1, HMGN2, HMGN3, HMGN4, HMOX2, HNRNPA0, HNRNPA1, HNRNPA2B1, HNRNPA3, HNRNPC, HNRNPDL, HNRNPF, HNRNPH1, HNRNPH2, HNRNPH3, HNRNPK, HNRNPM, HNRNPR, HNRNPU, HNRNPUL1, HOPX, HP1BP3, HPCAL1, HPRT1, HPS1, HSD17B11, HSF1, HSP90AA1, HSP90AB1, HSP90B1, HSPA5, HSPA8, HSPA9, HSPB1, HSPD1, HSPE1, HSPH1, HTATIP2, HTATSF1, ICAM2, ICAM3, ID2, IDH2, IDH3G, IDS, IER2, IER3IP1, IFI16, IFI27L2, IFI6, IFITM1, IFITM2, IFITM3, IFNAR2, IGBP1, IGFBP3, IGSF8, IK, IKZF1, IKZF3, IL10RA, IL16, IL27RA, IL2RB, IL2RG, IL32, IL7R, ILF2, ILF3, ILK, IMP3, IMPDH2, INO80E, INPP4B, INTS11, IQGAP1, IRF1, IRF2, IRF3, IRF9, ISCU, ISG20, ITGA4, ITGAE, ITGAL, ITGB1, ITGB2, ITGB7, ITK, ITM2A, ITM2B, ITM2C, ITSN2, IVNS1ABP, JAK1, JAML, JMJD1C, JPT1, JTB, JUN, JUNB, KCNA3, KDELR1, KDELR2, KDM5A, KHDRBS1, KIAA0040, KIF22, KIF2A, KIF5B, KLF13, KLF2, KLF3, KLF6, KLHDC2, KLRB1, KLRC1, KLRC2, KLRC4, KLRD1, KLRK1, KMT2A, KMT2E, KPNB1, KRAS, KRI1, KRR1, KRT10, KRTCAP2, KTN1, KXD1, LAG3, LAMP1, LAMTOR1, LAMTOR2, LAMTOR4, LAMTOR5, LAPTM4A, LAPTM5, LARP7, LARS1, LASP1, LAT, LBH, LBR, LCK, LCP1, LCP2, LDHA, LDHB, LDLRAP1, LEPROTL1, LETMD1, LGALS1, LGALS3, LIMD2, LIME1, LIMS1, LITAF, LMAN1, LMAN2, LMBRD1, LNPEP, LONP2, LPIN2, LPXN, LRBA, LRP10, LRPAP1, LRRFIP1, LSM10, LSM14A, LSM2, LSM3, LSM4, LSM5, LSM6, LSM7, LSM8, LSP1, LTA4H, LTAP1, LTB, LUC7L2, LUC7L3, LY6E, LY9, LYAR, LYPLA1, LYPLA2, LYRM2, LYSMD2, M6PR, MACF1, MAF1, MAGED2, MAGOH, MAL, MAP1LC3B, MAP4K1, MAPK1IP1L, MAPRE2, MARCHF7, MAT2B, MATK, MAX, MBNL1, MBP, MCL1, MCRIP1, MCRS1, MCUB, MDH1, MDH2, MEA1, MEAF6, MED10, MED15, MESD, METAP2, METTL23, METTL26, METTL5, METTL9, MFF, MFNG, MGAT1, MGAT4A, MGST3, MIA3, MICOS10, MICOS13, MID1IP1, MIEN1, MIER1, MIF, MKRN1, MLF2, MMADHC, MOB1A, MOB2, MOB4, MORF4L1, MPC2, MPG, MPHOSPH8, MRFAP1, MRFAP1L1, MRPL11, MRPL14, MRPL16, MRPL18, MRPL20, MRPL24, MRPL28, MRPL3, MRPL33, MRPL34, MRPL38, MRPL41, MRPL43, MRPL51, MRPL52, MRPL54, MRPL57, MRPL9, MRPS12, MRPS18B, MRPS21, MRPS24, MRPS26, MRPS34, MRPS35, MRPS5, MRPS6, MRPS7, MSN, MT-ATP6, MT-ATP8, MT-CO1, MT-CO2, MT-CO3, MT-CYB, MT-ND1, MT-ND2, MT-ND3, MT-ND4, MT-ND4L, MT-ND5, MT-ND6, MT1F, MT1X, MT2A, MTCH1, MTDH, MTIF3, MTLN, MTMR14, MTPN, MTRFR, MVP, MYADM, MYC, MYCBP2, MYD88, MYDGF, MYH9, MYL12A, MYL12B, MYL6, MYO1F, MYO1G, MZT2A, MZT2B, N4BP2L2, NAA38, NAAA, NACA, NAP1L1, NAP1L4, NAPA, NAXE, NBDY, NCBP2AS2, NCOA4, NCOA7, NCOR1, NCOR2, NDE1, NDFIP1, NDUFA1, NDUFA10, NDUFA11, NDUFA12, NDUFA13, NDUFA2, NDUFA3, NDUFA5, NDUFA6, NDUFA7, NDUFAB1, NDUFAF3, NDUFAF8, NDUFB1, NDUFB10, NDUFB11, NDUFB2, NDUFB3, NDUFB4, NDUFB5, NDUFB6, NDUFB7, NDUFB8, NDUFB9, NDUFC1, NDUFC2, NDUFS2, NDUFS5, NDUFS6, NDUFS7, NDUFS8, NDUFV1, NDUFV2, NECAP2, NEDD8, NELFE, NELL2, NEMF, NFE2L2, NFKBIA, NHERF1, NHP2, NIBAN1, NICOL1, NIFK, NIN, NINJ1, NIPBL, NKG7, NKTR, NME2, NME3, NMRK1, NOL7, NONO, NOP10, NOP53, NOP56, NOP58, NOSIP, NPC2, NPEPPS, NPM1, NR1H2, NR3C1, NRBP1, NRDC, NSA2, NSD1, NSD3, NSFL1C, NSG1, NSL1, NSMCE1, NT5C, NT5E, NUB1, NUCB1, NUCB2, NUCKS1, NUCLEOLIN, NUDC, NUDCD2, NUDT16L1, NUTF2, OAZ1, OCIAD1, OCIAD2, ODC1, ODF2L, OFD1, OGA, OGDH, OGT, OLA1, OPTN, ORMDL1, ORMDL3, OS9, OSBPL8, OST4, OSTC, OSTF1, OTUB1, OXA1L, OXLD1, OXNAD1, P2RY10, P2RY8, P4HB, PA2G4, PABPC1, PABPC4, PAFAH1B1, PAG1, PAIP2, PAK2, PAPOLA, PARK7, PARP1, PARP8, PARVG, PAXX, PBXIP1, PCBP1, PCBP2, PCED1B, PCGF5, PCM1, PCMT1, PCMTD1, PCNP, PCSK1N, PCSK7, PDAP1, PDCD10, PDCD2, PDCD4, PDCD5, PDCD6, PDCD6IP, PDE3B, PDIA3, PDIA4, PDIA6, PDLIM2, PEBP1, PECAM1, PET100, PEX16, PFDN2, PFDN4, PFDN5, PFDN6, PFKL, PFN1, PGAM1, PGK1, PGLS, PHB1, PHB2, PHF1, PHF11, PHF20, PHF20L1, PHF3, PHIP, PHKB, PHPT1, PHYKPL, PIAS1, PIH1D1, PIK3IP1, PIK3R1, PIM1, PIM2, PIN1, PIP4P1, PITHD1, PITPNC1, PKM, PLAAT4, PLD3, PLEKHF1, PLEKHJ1, PLP2, PLRG1, PLSCR3, PMPCB, PNISR, PNKD, PNN, PNPLA2, PNRC1, PNRC2, POLD4, POLE4, POLR1D, POLR1H, POLR2C, POLR2E, POLR2F, POLR2G, POLR2I, POLR2K, POLR2L, POLR3GL, POMP, POP5, PPA1, PPCS, PPDPF, PPHLN1, PPIA, PPIB, PPIG, PPIH, PPM1G, PPM1K, PPP1CA, PPP1CC, PPP1R11, PPP1R12A, PPP1R15A, PPP1R18, PPP1R2, PPP1R7, PPP2CA, PPP2R1A, PPP2R5C, PPP3CC, PPP4C, PPP4R3B, PPP6C, PPT1, PPWD1, PQBP1, PRDM1, PRDX1, PRDX2, PRDX3, PRDX5, PRDX6, PRELID1, PRELID3B, PRF1, PRKACB, PRKCH, PRKCSH, PRKDC, PRMT1, PRMT2, PRP4K, PRPF19, PRPF31, PRPF38B, PRPF40A, PRPF6, PRPF8, PRPS1, PRR13, PRR5, PRRC2B, PRRC2C, PSAP, PSENEN, PSIP1, PSMA1, PSMA2, PSMA5, PSMA6, PSMA7, PSMB1, PSMB10, PSMB2, PSMB3, PSMB4, PSMB6, PSMB8, PSMB9, PSMC1, PSMC2, PSMC3, PSMC4, PSMC5, PSMD11, PSMD13, PSMD2, PSMD3, PSMD4, PSMD6, PSMD7, PSMD8, PSMD9, PSME1, PSME2, PSMF1, PSMG2, PSTPIP1, PTBP1, PTBP3, PTDSS1, PTGER2, PTGER4, PTGES3, PTMA, PTP4A2, PTPN1, PTPN2, PTPN4, PTPN6, PTPRC, PTPRCAP, PUF60, PYCARD, PYCR2, PYHIN1, PYURF, R3HDM4, RAB11A, RAB11B, RAB14, RAB1B, RAB27A, RAB29, RAB2A, RAB4A, RAB5C, RAB5IF, RAB6A, RAB7A, RAB8A, RAB8B, RABAC1, RABGAP1L, RAC1, RAC2, RACK1, RAD21, RAD23A, RALY, RAN, RANBP1, RAP1A, RAP1B, RAP2B, RASA3, RASAL3, RASGRP2, RASSF1, RASSF5, RBBP4, RBBP7, RBCK1, RBIS, RBL2, RBM17, RBM22, RBM25, RBM3, RBM39, RBM4, RBM8A, RBMS1, RBMX, RBX1, RCAN3, RCN2, RCSD1, RECQL, REEP5, REL, RELA, RER1, RESF1, REST, REX1BD, REXO2, RFC1, RGCC, RGS10, RGS14, RGS19, RHEB, RHOA, RHOC, RHOF, RHOG, RHOH, RHOT2, RIC8A, RIPOR2, RNASEH2B, RNASEH2C, RNASEK, RNASET2, RNF10, RNF11, RNF113A, RNF114, RNF115, RNF126, RNF149, RNF166, RNF167, RNF181, RNF213, RNF216, RNF7, RNH1, RNMT, RNPS1, RO60, ROCK1, ROMO1, RORA, RPA1, RPA2, RPAIN, RPL10, RPL10A, RPL11, RPL12, RPL13, RPL13A, RPL14, RPL15, RPL17, RPL18, RPL18A, RPL19, RPL21, RPL22, RPL22L1, RPL23, RPL23A, RPL24, RPL26, RPL27, RPL27A, RPL28, RPL29, RPL3, RPL30, RPL31, RPL32, RPL34, RPL35, RPL35A, RPL36, RPL36A, RPL36AL, RPL37, RPL37A, RPL38, RPL39, RPL4, RPL41, RPL5, RPL6, RPL7, RPL7A, RPL7L1, RPL8, RPL9, RPLP0, RPLP1, RPLP2, RPN1, RPN2, RPS10, RPS11, RPS12, RPS13, RPS14, RPS15, RPS15A, RPS16, RPS17, RPS18, RPS19, RPS19BP1, RPS2, RPS20, RPS21, RPS23, RPS24, RPS25, RPS26, RPS27, RPS27A, RPS27L, RPS28, RPS29, RPS3, RPS3A, RPS4X, RPS4Y1, RPS5, RPS6, RPS7, RPS8, RPS9, RPSA, RRP1B, RRP7A, RSAD1, RSBN1, RSBN1L, RSF1, RSL1D1, RSL24D1, RSRC2, RSRP1, RTF2, RTN4, RTRAF, RUNX3, RWDD1, S100A10, S100A11, S100A4, S100A6, S1PR1, S1PR4, SAFB, SAFB2, SAMD3, SAMD9, SAMHD1, SAP18, SAP30BP, SARAF, SARNP, SASH3, SAT1, SATB1, SBDS, SBNO1, SCAF11, SCAMP2, SCAMP3, SCAND1, SCML4, SCP2, SDAD1, SDCBP, SDF4, SDHA, SDHAF2, SDHC, SDHD, SEC11A, SEC11C, SEC13, SEC31A, SEC61A1, SEC61B, SEC61G, SEC62, SECISBP2, SELENOF, SELENOH, SELENOK, SELENOM, SELENOS, SELENOT, SELENOW, SELPLG, SEM1, SENP6, SEPHS2, SEPTIN1, SEPTIN2, SEPTIN6, SEPTIN7, SEPTIN9, SERBP1, SERF2, SERINC1, SERINC3, SERP1, SERPINB1, SESN1, SET, SETX, SF1, SF3A1, SF3A2, SF3A3, SF3B1, SF3B2, SF3B4, SF3B5, SF3B6, SFPQ, SFXN1, SH2D2A, SH3BGRL, SH3BGRL3, SH3BP1, SH3BP5, SH3KBP1, SH3YL1, SHFL, SHISA5, SHKBP1, SIGIRR, SINHCAF, SIRPG, SIT1, SIVA1, SKAP1, SKP1, SLA, SLAMF1, SLAMF6, SLBP, SLC25A3, SLC25A39, SLC25A5, SLC25A6, SLC2A3, SLC38A1, SLC3A2, SLC44A2, SLC61A1, SLC66A3, SLC75A1, SLFN5, SLIRP, SLTM, SMAP1, SMAP2, SMARCA5, SMARCC2, SMARCE1, SMCHD1, SMDT1, SMG1, SMIM12, SMIM26, SMIM29, SND1, SNRK, SNRNP200, SNRNP40, SNRNP70, SNRPA, SNRPA1, SNRPB, SNRPB2, SNRPC, SNRPD1, SNRPD2, SNRPE, SNRPF, SNRPG, SNRPN, SNU13, SNW1, SNX17, SNX3, SNX6, SOD1, SON, SP100, SP110, SP140L, SPAG7, SPCS1, SPCS2, SPCS3, SPG21, SPN, SPOCK2, SPSB3, SPTAN1, SQSTM1, SRGN, SRI, SRP14, SRP19, SRP72, SRP9, SRPK1, SRPK2, SRPRA, SRRM1, SRRM2, SRSF1, SRSF10, SRSF11, SRSF2, SRSF3, SRSF4, SRSF5, SRSF7, SRSF8, SRSF9, SS18L2, SSB, SSBP1, SSNA1, SSR1, SSR2, SSR3, SSR4, SSRP1, SSU72, ST13, ST3GAL1, STAG2, STAT1, STAT3, STAT4, STAT5A, STAT6, STAU1, STING1, STIP1, STK10, STK17A, STK17B, STK25, STK38, STK4, STMN3, STMP1, STN1, STOM, STRAP, STUB1, STX10, STXBP2, SUB1, SUCLG1, SUGT1, SUMF2, SUMO1, SUMO2, SUMO3, SUN2, SUPT16H, SUPT20H, SUPT4H1, SUPT5H, SURF4, SUSD3, SVIP, SYF2, SYNCRIP, SYNE2, SYNGR2, SYNRG, SYPL1, SYTL1, SZRD1, TADA3, TAF15, TAF1D, TAF7, TAF9, TAGAP, TAGLN2, TALDO1, TAOK3, TAP1, TAP2, TAPBP, TAX1BP1, TBC1D10C, TBCA, TBCB, TBCC, TC2N, TCEA1, TCERG1, TCF25, TCF7, TCIRG1, TCP1, TECR, TERF2IP, TES, TEX264, TGFB1, TGOLN2, TGS1, THEM4, THEMIS, THOC2, THOC3, THOC7, THRAP3, THUMPD1, THYN1, TIAL1, TIMCC, TIMM17B, TIMP1, TINF2, TKT, TLE5, TLK1, TLN1, TMA7, TMBIM1, TMBIM4, TMBIM6, TMC6, TMC8, TMCO1, TMED10, TMED2, TMED4, TMED5, TMED9, TMEM106B, TMEM109, TMEM123, TMEM147, TMEM14B, TMEM14C, TMEM160, TMEM179B, TMEM204, TMEM219, TMEM230, TMEM243, TMEM256, TMEM258, TMEM35B, TMEM43, TMEM50A, TMEM50B, TMEM59, TMEM63A, TMEM9B, TMF1, TMIGD2, TMOD3, TMSB10, TMSB4X, TMUB1, TMX1, TMX4, TNFAIP3, TNFAIP8, TNFRSF14, TNFRSF1B, TNIP1, TNRC6B, TOMM20, TOMM22, TOMM5, TOMM6, TOMM7, TOP1, TOX4, TPI1, TPM3, TPM4, TPP2, TPR, TPST2, TPT1, TRA2A, TRA2B, TRABD, TRADD, TRAF3IP3, TRAF5, TRAFD1, TRAM1, TRAPPC1, TRAPPC3, TRAPPC5, TRAPPC6A, TRAT1, TRIM22, TRIM69, TRIR, TRMT112, TSC22D3, TSC22D4, TSEN54, TSPAN14, TSPO, TSR2, TSTD1, TTC1, TTC14, TTC3, TTC39C, TUBA1A, TUBA1B, TUBA4A, TUBB, TUBB4B, TUBGCP2, TUFM, TUT4, TWF2, TXN, TXN2, TXNDC12, TXNIP, TXNL1, TZMP1, U2AF2, U2SURP, UBA2, UBA3, UBA52, UBAC2, UBB, UBC, UBE2B, UBE2D2, UBE2D3, UBE2G2, UBE2I, UBE2J1, UBE2J2, UBE2L3, UBE2L6, UBE2N, UBE2V1, UBE3A, UBL5, UBL7, UBLCP1, UBTF, UBXN1, UBXN4, UCP2, UFC1, UFD1, UFL1, UFM1, UGP2, UHMK1, UPF2, UPF3A, UPP1, UQCR10, UQCR11, UQCRB, UQCRC1, UQCRC2, UQCRFS1, UQCRH, UQCRQ, USP11, USP14, USP15, USP16, USP34, UTP3, UTRN, UXT, VAMP2, VAMP5, VAMP8, VAPA, VASP, VBP1, VCP, VDAC1, VDAC2, VDAC3, VEZF1, VHL, VIM, VKORC1, VMA22, VOPP1, VPS13C, VPS26C, VPS28, VPS29, VPS35, VPS36, VPS4A, VPS4B, VPS51, VSIR, VTI1B, WAPL, WAS, WASF2, WASHC1, WBP11, WBP2, WDR1, WDR33, WDR6, WDR83OS, WIPF1, WSB1, WTAP, XBP1, XCL1, XRCC5, XRCC6, XRN1, XRN2, YBX1, YDJC, YIF1A, YIPF3, YME1L1, YPEL3, YPEL5, YTHDC1, YTHDF2, YWHAB, YWHAE, YWHAH, YWHAQ, YWHAZ, YY1, ZAP70, ZBTB20, ZBTB38, ZC3H13, ZC3H15, ZC3HAV1, ZFAND1, ZFAND2B, ZFP36, ZFP36L1, ZFP36L2, ZFR, ZMAT2, ZNF146, ZNF207, ZNF217, ZNF22, ZNF24, ZNF292, ZNF428, ZNF638, ZNF655, ZNF706, ZNF800, ZNHIT1, ZRANB2, ZYX
